Paper: PMC7729030
Gene lists read by software from the paper's tables and supplementary files (Rummagene). Names were converted to human gene symbols, whatever the organism studied; row order is not kept.

Column: rsob-10-200284.nxml--fungus_2
Caption: epigenetic manner by the presence of a centromere-specific histone H3 variant termed CENP-A [31,32] (**table 1**)  Distribution and importance (if known) of inner kinetochore proteins in organisms with relatively well-characterized kinetochores. Grey shading indicates that no homologue has yet been identified in this organism. Blue shading indicates that a homologue has been identified, but not yet been shown to be essential. Green shading indicates that a homologue is both present and essential for viability. Orange shading indicates the primary path of outer kinetochore recruitment. Yellow shading indicates a secondary path(s) of outer kinetochore recruitment. Future biochemical characterization of diverse inner kinetochores will necessitate updating this table with novel findings about each protein's homologues, essentiality and functionX. laevis/tropicalisCENP-ACENP-CCENP-HCENP-ICENP-KCENP-LCENP-MCENP-NCENP-OCENP-PCENP-UCENP-RCENP-SCENP-TCENP-WCENP-X
Genes (11): CENPH, CENPI, CENPK, CENPL, CENPM, CENPN, CENPO, CENPP, CENPT, CENPW, CENPX

Column: rsob-10-200284.nxml--mammal
Genes (15): CENPA, CENPC, CENPH, CENPI, CENPK, CENPL, CENPM, CENPN, CENPO, CENPP, CENPQ, CENPT, CENPW, CENPX, ITGB3BP

Column: rsob-10-200284.nxml--bird
Genes (15): CENPC, CENPH, CENPI, CENPK, CENPL, CENPM, CENPN, CENPO, CENPP, CENPQ, CENPS, CENPT, CENPU, CENPW, CENPX

Column: rsob-10-200284.nxml--amphibian
Genes (14): CENPA, CENPC, CENPH, CENPI, CENPK, CENPL, CENPM, CENPN, CENPO, CENPP, CENPT, CENPW, CENPX, ITGB3BP
